Paper: PMC6886578 (part 3 of 3)
Gene lists read by software from the paper's tables and supplementary files (Rummagene). Names were converted to human gene symbols, whatever the organism studied; row order is not kept.

Column: NIHMS1541485-supplement-5.xlsx-achilles2-gene
Caption: lines with a median CRISPR depletion score of less than −0.4, is available in **Supplemental Table 4**
Genes (2169): AATF, ABRAXAS1, ABRAXAS2, ABT1, ACTA1, ACTB, ACTL6A, ACTL6B, ACTR3B, ACTR5, ACTR6, ACTR8, ACVR2A, ADNP, ADNP2, ADPGK, AEBP2, AFDN, AFF1, AFF3, AFF4, AHR, AHRR, AIRE, ALX1, ALX3, ALX4, ANP32A, AP2A1, APBB1, ARC, ARFGAP2, ARGFX, ARHGAP35, ARID1A, ARID1B, ARID2, ARID3A, ARID3B, ARID3C, ARID4A, ARID5A, ARID5B, ARIH2, ARNT, ARNT2, ASCL1, ASCL2, ASCL3, ASCL4, ASF1A, ASF1B, ASH1L, ASH2L, ASXL1, ASXL3, ATAD2, ATAD2B, ATAT1, ATF1, ATF2, ATF3, ATF4, ATF5, ATF6, ATF6B, ATF7, ATF7IP, ATF7IP2, ATG4B, ATM, ATN1, ATOH1, ATOH7, ATOH8, ATR, ATXN2, ATXN7, ATXN7L3, AURKB, BABAM1, BABAM2, BACH1, BACH2, BANP, BAP1, BARHL1, BARHL2, BARX1, BARX2, BATF, BATF2, BATF3, BAZ1A, BAZ1B, BAZ2A, BAZ2B, BBX, BCL11A, BCL11B, BCL3, BCL6, BCL6B, BCLAF1, BHLHA15, BHLHA9, BHLHE22, BHLHE40, BHLHE41, BLOC1S1, BLZF1, BMAL1, BMAL2, BMI1, BNC1, BNC2, BPTF, BRCA1, BRCA2, BRD1, BRD2, BRD3, BRD4, BRD7, BRD8, BRD9, BRDT, BRF1, BRPF1, BRPF3, BRWD1, BSX, BTAF1, BTBD3, BTF3, CAMTA1, CAMTA2, CAND1, CARHSP1, CARM1, CASZ1, CBFA2T3, CBFB, CBX1, CBX2, CBX3, CBX4, CBX5, CBX6, CBX7, CBX8, CCT4, CDC5L, CDC6, CDIP1, CDK17, CDK3, CDK5, CDK7, CDK8, CDR2, CDX1, CDX2, CDYL, CDYL2, CEBPA, CEBPB, CEBPD, CEBPE, CEBPG, CEBPZ, CELF3, CENPA, CENPB, CENPE, CENPF, CENPH, CENPK, CENPL, CENPM, CENPN, CENPO, CENPP, CENPQ, CENPT, CENPV, CENPW, CERS2, CERS3, CERS4, CERS5, CERS6, CHAF1A, CHD1, CHD1L, CHD2, CHD3, CHD4, CHD5, CHD6, CHD7, CHD8, CHRAC1, CHUK, CIAO1, CIC, CIITA, CIRSR, CITED2, CLOCK, CNBP, CNOT3, CNOT4, CNOT8, CNPY3, COPS2, COPS5, CORO1A, CPAP, CREB1, CREB3, CREB3L1, CREB3L2, CREB3L3, CREB3L4, CREB5, CREBBP, CREBL2, CREBZF, CREG1, CREM, CRIP1, CRIP2, CRX, CSDC2, CSDE1, CSNK2A1, CSRP1, CSRP2, CSRP3, CTCF, CTCFL, CTNNB1, CUX1, CUX2, CXXC1, DACH1, DAPK3, DAXX, DBP, DBX2, DDIT3, DEAF1, DENND4A, DEPDC7, DIDO1, DLX1, DLX2, DLX3, DLX4, DLX5, DLX6, DMAP1, DMBX1, DMRT1, DMRT2, DMRT3, DMRTA1, DMRTA2, DMRTB1, DMRTC2, DMTF1, DNAJC1, DNAJC2, DNMT1, DNMT3A, DNMT3B, DNMT3L, DOT1L, DPF1, DPF2, DPF3, DPRX, DPY30, DR1, DRAP1, DRGX, DSN1, DTX2, DTX3L, DUXA, E2F1, E2F2, E2F3, E2F4, E2F5, E2F6, E2F7, E2F8, E4F1, EAF2, EBF1, EBF2, EBF3, EBF4, ECD, EED, EGLN2, EGR1, EGR2, EGR3, EGR4, EHF, EHMT1, EHMT2, ELF1, ELF2, ELF3, ELF5, ELK3, ELK4, ELP3, EMX1, EMX2, EN1, EN2, ENO1, ENTREP3, ENY2, EOMES, EP300, EP400, EPAS1, EPC1, EPC2, ERCC2, ERCC3, ERCC6, ERF, ERG, ERGIC2, ERMP1, ESCO1, ESCO2, ESR1, ESR2, ESRRA, ESRRB, ESRRG, ETS1, ETS2, ETV1, ETV2, ETV3, ETV4, ETV5, ETV6, ETV7, EVX1, EVX2, EYA1, EYA2, EYA3, EYA4, EZH1, EZH2, FAM20C, FBXL19, FEM1A, FEN1, FERD3L, FEV, FEZF1, FEZF2, FHL2, FHL5, FIGLA, FIZ1, FLI1, FOS, FOSB, FOSL1, FOSL2, FOXA1, FOXA2, FOXA3, FOXB1, FOXB2, FOXC1, FOXC2, FOXD2, FOXD3, FOXD4, FOXD4L1, FOXD4L5, FOXD4L6, FOXE1, FOXE3, FOXF1, FOXF2, FOXG1, FOXH1, FOXI1, FOXI2, FOXJ1, FOXJ2, FOXJ3, FOXK1, FOXK2, FOXL1, FOXL2, FOXM1, FOXN1, FOXN2, FOXN3, FOXN4, FOXO1, FOXO3, FOXP1, FOXP2, FOXP4, FOXQ1, FOXR1, FOXS1, FUBP1, GABPA, GABPB1, GATA2, GATA3, GATA4, GATA5, GATA6, GATAD2A, GATAD2B, GBX1, GBX2, GCM1, GCM2, GFI1, GFI1B, GLI1, GLI2, GLI3, GLI4, GLIS1, GLIS2, GLIS3, GLYR1, GMEB1, GMEB2, GRHL1, GRHL2, GRHL3, GSC, GSC2, GSX1, GSX2, GTF2A1, GTF2A1L, GTF2A2, GTF2B, GTF2E1, GTF2E2, GTF2F1, GTF2F2, GTF2H1, GTF2H2, GTF2H3, GTF2H4, GTF2I, GTF3A, GTF3C1, GTF3C2, GTF3C3, GTF3C4, GTF3C5, GTPBP1, GZF1, H1-0, H1-1, H1-10, H1-2, H1-3, H1-4, H1-5, H1-6, H1-7, H1-8, H2AC1, H2AC11, H2AC12, H2AC13, H2AC14, H2AC15, H2AC16, H2AC17, H2AC18, H2AC20, H2AC21, H2AC25, H2AC4, H2AC6, H2AC7, H2AC8, H2AJ, H2AX, H2AZ1, H2AZ2, H2BC1, H2BC11, H2BC12, H2BC13, H2BC14, H2BC15, H2BC17, H2BC21, H2BC26, H2BC3, H2BC5, H2BC9, H3-3A, H3-3B, H3-4, H3-5, H3C1, H3C10, H3C11, H3C12, H3C13, H3C15, H3C2, H3C3, H3C4, H3C6, H3C7, H3C8, H4C1, H4C12, H4C13, H4C15, H4C16, H4C2, H4C3, H4C4, H4C5, H4C6, H4C7, H4C8, H4C9, HAND1, HAND2, HASPIN, HAT1, HBP1, HCFC2, HDAC1, HDAC10, HDAC11, HDAC2, HDAC3, HDAC4, HDAC5, HDAC7, HDAC9, HDGF, HDGFL1, HDGFL2, HDGFL3, HES1, HES2, HES3, HES4, HES5, HES6, HES7, HESX1, HEXIM1, HEY1, HEY2, HEYL, HHEX, HIC1, HIC2, HIF1A, HIF3A, HINFP, HIRA, HIVEP1, HIVEP2, HIVEP3, HJURP, HLCS, HLF, HLTF, HLX, HMBOX1, HMG20A, HMG20B, HMGA1, HMGA2, HMGB1, HMGB2, HMGN1, HMGN2, HMGN3, HMGN4, HMGXB3, HMGXB4, HMX1, HMX2, HMX3, HNF1A, HNF1B, HNF4A, HNF4G, HOMEZ, HOPX, HOXA1, HOXA10, HOXA11, HOXA13, HOXA2, HOXA3, HOXA4, HOXA5, HOXA6, HOXA7, HOXA9, HOXB1, HOXB13, HOXB2, HOXB3, HOXB4, HOXB5, HOXB6, HOXB7, HOXB8, HOXB9, HOXC10, HOXC11, HOXC12, HOXC13, HOXC4, HOXC5, HOXC6, HOXC8, HOXC9, HOXD1, HOXD10, HOXD11, HOXD12, HOXD13, HOXD3, HOXD4, HOXD8, HOXD9, HR, HSF1, HSF2, HSF2BP, HSF4, ID1, ID2, ID3, ID4, IER2, IFT172, IGHMBP2, IKZF1, IKZF2, IKZF3, IKZF4, IKZF5, ILF2, ILF3, ING1, ING2, ING3, ING4, ING5, INO80, INO80B, INO80C, INO80D, INO80E, INSM1, INSM2, INTS12, INTS4, IRF1, IRF2, IRF3, IRF4, IRF5, IRF6, IRF7, IRF8, IRF9, IRX1, IRX2, IRX3, IRX4, IRX5, IRX6, ISL1, ISL2, ISX, JAK2, JARID2, JDP2, JMJD1C, JMJD4, JMJD6, JUN, JUNB, JUND, KAT2A, KAT2B, KAT5, KAT6A, KAT6B, KAT7, KAT8, KCNIP3, KDM1A, KDM1B, KDM2A, KDM2B, KDM3A, KDM3B, KDM4A, KDM4B, KDM4C, KDM4D, KDM4E, KDM5A, KDM5B, KDM6B, KDM7A, KDM8, KEAP1, KLF1, KLF10, KLF11, KLF12, KLF13, KLF14, KLF15, KLF16, KLF17, KLF2, KLF3, KLF4, KLF5, KLF6, KLF7, KLF9, KLHL21, KLHL5, KMT2A, KMT2B, KMT2C, KMT2D, KMT2E, KMT5A, KMT5B, KMT5C, KNTC1, L3MBTL1, L3MBTL2, L3MBTL3, L3MBTL4, LARP1, LBX1, LBX2, LCOR, LCORL, LDB1, LDB2, LEF1, LHX1, LHX2, LHX3, LHX4, LHX5, LHX6, LHX8, LHX9, LIMA1, LIN28A, LIN28B, LITAF, LMNA, LMNB1, LMNB2, LMO1, LMO2, LMO3, LMO4, LMO7, LMX1A, LMX1B, LRRC14, LRWD1, LSR, LTN1, LYL1, LZTR1, LZTS1, MACROH2A1, MACROH2A2, MAF, MAFA, MAFB, MAFF, MAFG, MAFK, MAML3, MANSC1, MAP3K12, MAP3K20, MAPK8IP1, MAX, MAZ, MBD1, MBD2, MBD3, MBD4, MBD5, MBD6, MBNL2, MBTD1, MCM2, MCM3, MCM4, MCM5, MCM6, MCM7, MCRS1, MDC1, MEAF6, MECOM, MED1, MED15, MED16, MED17, MED21, MED23, MED24, MED26, MED27, MED6, MED7, MEF2A, MEF2C, MEF2D, MEFV, MEIS1, MEIS2, MEIS3, MEN1, MEOX1, MEOX2, MESP1, MESP2, METTL3, MGA, MGAT5, MICALL1, MIER1, MIER3, MIS12, MIS18A, MIS18BP1, MITF, MIXL1, MKX, MLLT1, MLLT10, MLLT3, MLLT6, MLX, MLXIPL, MNAT1, MNDA, MNT, MNX1, MORF4L1, MRGBP, MSC, MSGN1, MSH6, MSL2, MSRB2, MST1, MSX1, MSX2, MTA1, MTA2, MTA3, MTF1, MTF2, MXD1, MXD3, MXD4, MXI1, MYB, MYBBP1A, MYBL1, MYBL2, MYC, MYCBP, MYCL, MYCN, MYF5, MYF6, MYNN, MYOD1, MYOG, MYRF, MYSM1, MYT1, MYT1L, MZF1, NAB1, NAB2, NANOG, NAT10, NBN, NCALD, NCOA1, NCOA2, NCOA3, NCOA4, NCOA6, NCOR1, NCOR2, NDC80, NEUROD1, NEUROD2, NEUROD4, NEUROD6, NEUROG1, NEUROG2, NEUROG3, NFAT5, NFATC1, NFATC2, NFATC3, NFATC4, NFE2, NFE2L1, NFE2L2, NFE2L3, NFIA, NFIB, NFIC, NFIL3, NFIX, NFKB1, NFKB2, NFKBIA, NFKBIB, NFKBIE, NFKBIL1, NFRKB, NFX1, NFXL1, NFYA, NFYB, NFYC, NHLH1, NHLH2, NMI, NOTO, NPAS1, NPAS2, NPAS3, NPAS4, NR0B2, NR1D1, NR1D2, NR1H2, NR1H3, NR1H4, NR1I2, NR1I3, NR2C1, NR2C2, NR2E1, NR2F1, NR2F2, NR2F6, NR3C1, NR3C2, NR4A1, NR4A2, NR4A3, NR5A1, NR5A2, NR6A1, NRF1, NRIP1, NRL, NSD1, NSD2, NSD3, NSL1, NUF2, NUFIP2, OGA, OIP5, OLIG1, OLIG2, OLIG3, ONECUT1, ONECUT2, ONECUT3, OPTN, ORC1, OSR1, OSR2, OTP, OTUD7B, OTX1, OTX2, OVOL1, OVOL2, PACS2, PADI4, PAF1, PAGR1, PAK2, PARP1, PARP10, PARP11, PARP12, PARP14, PARP15, PARP16, PARP2, PARP3, PARP4, PARP6, PARP8, PARP9, PATZ1, PAX1, PAX2, PAX3, PAX4, PAX5, PAX6, PAX7, PAX8, PAX9, PAXIP1, PBRM1, PBX1, PBX2, PBX3, PBX4, PCGF1, PCGF2, PCGF3, PCNA, PDLIM5, PDX1, PER1, PER2, PER3, PFDN5, PGR, PHC1, PHC2, PHC3, PHF1, PHF10, PHF11, PHF12, PHF13, PHF14, PHF19, PHF2, PHF20, PHF20L1, PHF21A, PHF21B, PHF23, PHF3, PHF5A, PHF7, PHIP, PHOX2A, PHOX2B, PHRF1, PHTF1, PIAS1, PIAS2, PIAS3, PIAS4, PITX1, PITX2, PITX3, PKN1, PKNOX1, PKNOX2, PLAG1, PLAGL1, PLAGL2, PLRG1, PMF1, PML, PMS1, POLE3, POU1F1, POU2AF1, POU2F1, POU2F2, POU2F3, POU3F1, POU3F2, POU3F3, POU4F1, POU4F2, POU4F3, POU5F1, POU5F1B, POU5F2, POU6F1, POU6F2, PPARA, PPARD, PPARG, PPARGC1A, PPP1R13L, PPP4C, PPP5C, PRDM1, PRDM10, PRDM11, PRDM12, PRDM13, PRDM14, PRDM15, PRDM16, PRDM2, PRDM4, PRDM5, PRDM6, PRDM7, PRDM8, PRDM9, PREB, PRKCB, PRKCD, PRMT1, PRMT2, PRMT3, PRMT5, PRMT6, PRMT7, PROP1, PROX1, PROX2, PRR7, PRRX1, PRRX2, PSIP1, PSMC5, PTF1A, PTTG1IP, PURA, RAD18, RAD51, RAD54B, RAD54L, RAG1, RAG2, RAI1, RARA, RARB, RARG, RASSF7, RAX, RAX2, RB1, RBAK, RBBP4, RBBP5, RBBP9, RBL1, RBL2, RBPJ, RBPJL, RCOR1, RCOR2, RCOR3, RCVRN, REL, RELA, RELB, REPIN1, RERE, REST, REV3L, RFX1, RFX2, RFX3, RFX4, RFX5, RFX6, RFXANK, RIMS3, RING1, RIOX2, RLF, RNF10, RNF103, RNF112, RNF114, RNF115, RNF13, RNF138, RNF14, RNF141, RNF144A, RNF168, RNF17, RNF2, RNF20, RNF24, RNF4, RNF40, RNF41, RNF8, RORA, RORB, RORC, RPS6KA4, RPS6KA5, RREB1, RRN3, RSF1, RUNX1, RUNX1T1, RUNX2, RUNX3, RUVBL1, RUVBL2, RXRA, RXRB, RXRG, SAFB, SALL1, SALL2, SALL3, SALL4, SAMD4B, SAP18, SAP30, SAP30BP, SART3, SATB1, SATB2, SCAND1, SCMH1, SCRT1, SCRT2, SCX, SEBOX, SERPINE1, SERTAD1, SERTAD2, SET, SETBP1, SETD1A, SETD1B, SETD2, SETD3, SETD4, SETD5, SETD6, SETD7, SETDB1, SETDB2, SETMAR, SF1, SFMBT1, SFMBT2, SGF29, SHOX2, SHPRH, SIAH1, SIAH2, SIM1, SIM2, SIN3A, SIN3B, SIRT1, SIRT2, SIRT3, SIRT4, SIRT5, SIRT6, SIRT7, SIX1, SIX2, SIX3, SIX4, SIX5, SIX6, SKA1, SKA2, SKA3, SLC25A40, SLC33A2, SLK, SMAD1, SMAD2, SMAD3, SMAD4, SMAD6, SMAD7, SMAD9, SMARCA2, SMARCA4, SMARCA5, SMARCAD1, SMARCAL1, SMARCB1, SMARCC1, SMARCC2, SMARCD1, SMARCD2, SMARCD3, SMARCE1, SMC1B, SMYD1, SMYD2, SMYD3, SMYD4, SMYD5, SNAI1, SNAI2, SNAI3, SNAPC1, SNAPC2, SNAPC3, SNAPC4, SNAPC5, SND1, SNW1, SOHLH1, SOHLH2, SOX1, SOX10, SOX11, SOX12, SOX13, SOX14, SOX15, SOX17, SOX18, SOX2, SOX21, SOX30, SOX4, SOX5, SOX6, SOX7, SOX8, SOX9, SP1, SP100, SP110, SP140, SP140L, SP2, SP3, SP4, SP5, SP6, SP7, SP8, SP9, SPC24, SPC25, SPDEF, SPEN, SPI1, SPIB, SPIC, SPZ1, SRA1, SRC, SRCAP, SREBF1, SREBF2, SRF, SSRP1, ST18, STAT1, STAT2, STAT3, STAT4, STAT5A, STAT5B, STAT6, STK4, STON1, SUB1, SUPT16H, SUPT3H, SUPT4H1, SUPT5H, SUPT6H, SUPT7L, SUV39H2, SUZ12, TADA1, TADA2A, TADA2B, TADA3, TAF10, TAF11, TAF12, TAF13, TAF15, TAF1A, TAF1B, TAF1C, TAF1L, TAF2, TAF3, TAF4, TAF4B, TAF5, TAF5L, TAF6, TAF6L, TAF7, TAF9, TAL1, TAL2, TBC1D10B, TBP, TBPL1, TBR1, TBX1, TBX10, TBX15, TBX18, TBX19, TBX2, TBX20, TBX21, TBX3, TBX4, TBX5, TBX6, TBXT, TCERG1, TCF12, TCF15, TCF19, TCF20, TCF21, TCF23, TCF3, TCF4, TCF7, TCF7L1, TCF7L2, TCFL5, TDRD3, TEAD1, TEAD2, TEAD3, TEAD4, TECPR1, TEF, TERF1, TERF2, TET1, TET2, TET3, TFAM, TFAP2A, TFAP2B, TFAP2C, TFAP2D, TFAP2E, TFAP4, TFB1M, TFB2M, TFCP2, TFCP2L1, TFDP1, TFDP2, TFEB, TFEC, TFPT, TGFB1I1, TGIF1, TGIF2, THAP1, THAP10, THAP11, THAP2, THAP3, THAP4, THAP5, THAP6, THAP7, THAP8, THAP9, THRA, THRAP3, THRB, TIMELESS, TLX1, TLX2, TLX3, TMEM121B, TMF1, TNRC6A, TONSL, TOX, TOX2, TOX3, TOX4, TP53, TP53BP1, TP53I13, TP63, TP73, TPRX1, TRERF1, TRIM10, TRIM13, TRIM15, TRIM22, TRIM24, TRIM25, TRIM26, TRIM27, TRIM28, TRIM3, TRIM33, TRIM38, TRIM62, TRIOBP, TRIP10, TRIP11, TRIP13, TRIP4, TRIP6, TRMT1, TRPS1, TRRAP, TSC22D1, TSC22D2, TSC22D4, TSHZ1, TSHZ2, TSHZ3, TTF1, TTLL4, TTLL5, TUB, TULP1, TULP2, TULP3, TULP4, TWIST1, TWIST2, UBE2B, UBP1, UBR1, UBR2, UBR3, UBR4, UBR5, UBR7, UBTF, UCHL5, UHRF2, UIMC1, ULK2, UNCX, UNG, USE1, USF1, USF2, USP12, USP16, USP21, USP22, USP3, USP46, USP7, UTF1, VAX1, VAX2, VDR, VENTX, VEZF1, VPS72, VRK1, VSX1, VSX2, WDR5, WDR82, WT1, XBP1, YAF2, YBX1, YBX2, YBX3, YEATS4, YY1, ZAR1, ZBED2, ZBED3, ZBED4, ZBTB1, ZBTB10, ZBTB11, ZBTB12, ZBTB14, ZBTB16, ZBTB17, ZBTB18, ZBTB2, ZBTB20, ZBTB21, ZBTB22, ZBTB24, ZBTB25, ZBTB26, ZBTB3, ZBTB32, ZBTB34, ZBTB35, ZBTB37, ZBTB38, ZBTB39, ZBTB4, ZBTB40, ZBTB41, ZBTB42, ZBTB43, ZBTB44, ZBTB45, ZBTB46, ZBTB47, ZBTB48, ZBTB49, ZBTB6, ZBTB7A, ZBTB7B, ZBTB7C, ZBTB8A, ZDHHC1, ZDHHC17, ZEB1, ZEB2, ZFAND3, ZFAND5, ZFAND6, ZFAT, ZFHX2, ZFHX3, ZFHX4, ZFP1, ZFP14, ZFP2, ZFP28, ZFP3, ZFP30, ZFP36, ZFP36L1, ZFP36L2, ZFP37, ZFP41, ZFP42, ZFP57, ZFP62, ZFP64, ZFP69, ZFP69B, ZFP82, ZFP90, ZFP91, ZFPL1, ZFPM1, ZFPM2, ZFR, ZGLP1, ZHX1, ZHX2, ZHX3, ZIC1, ZIC2, ZIC4, ZIC5, ZIK1, ZIM2, ZIM3, ZKSCAN1, ZKSCAN2, ZKSCAN3, ZKSCAN4, ZKSCAN5, ZKSCAN7, ZKSCAN8, ZMIZ1, ZMIZ2, ZMYM1, ZMYM2, ZMYM4, ZMYM5, ZMYM6, ZMYND11, ZMYND8, ZNF10, ZNF100, ZNF101, ZNF107, ZNF112, ZNF114, ZNF117, ZNF12, ZNF121, ZNF124, ZNF132, ZNF133, ZNF134, ZNF135, ZNF136, ZNF138, ZNF14, ZNF140, ZNF141, ZNF142, ZNF143, ZNF146, ZNF148, ZNF154, ZNF155, ZNF16, ZNF160, ZNF165, ZNF169, ZNF17, ZNF174, ZNF175, ZNF177, ZNF18, ZNF180, ZNF181, ZNF184, ZNF189, ZNF19, ZNF195, ZNF197, ZNF2, ZNF20, ZNF200, ZNF202, ZNF205, ZNF207, ZNF208, ZNF211, ZNF212, ZNF213, ZNF214, ZNF215, ZNF217, ZNF219, ZNF22, ZNF221, ZNF222, ZNF223, ZNF224, ZNF225, ZNF226, ZNF227, ZNF229, ZNF23, ZNF230, ZNF232, ZNF233, ZNF234, ZNF235, ZNF236, ZNF239, ZNF24, ZNF248, ZNF25, ZNF250, ZNF251, ZNF253, ZNF254, ZNF256, ZNF257, ZNF26, ZNF263, ZNF264, ZNF266, ZNF267, ZNF268, ZNF273, ZNF276, ZNF277, ZNF28, ZNF280D, ZNF281, ZNF282, ZNF283, ZNF284, ZNF285, ZNF286A, ZNF287, ZNF292, ZNF296, ZNF3, ZNF30, ZNF300, ZNF302, ZNF304, ZNF311, ZNF317, ZNF318, ZNF319, ZNF32, ZNF320, ZNF322, ZNF324, ZNF324B, ZNF329, ZNF331, ZNF333, ZNF334, ZNF335, ZNF337, ZNF33A, ZNF33B, ZNF34, ZNF341, ZNF343, ZNF345, ZNF347, ZNF35, ZNF354A, ZNF354B, ZNF354C, ZNF358, ZNF362, ZNF366, ZNF367, ZNF37A, ZNF382, ZNF383, ZNF384, ZNF391, ZNF394, ZNF395, ZNF396, ZNF397, ZNF398, ZNF407, ZNF408, ZNF410, ZNF414, ZNF415, ZNF416, ZNF417, ZNF418, ZNF419, ZNF420, ZNF423, ZNF425, ZNF426, ZNF429, ZNF43, ZNF430, ZNF431, ZNF432, ZNF433, ZNF436, ZNF439, ZNF44, ZNF440, ZNF441, ZNF442, ZNF443, ZNF444, ZNF445, ZNF446, ZNF45, ZNF454, ZNF460, ZNF461, ZNF467, ZNF468, ZNF470, ZNF471, ZNF473, ZNF479, ZNF48, ZNF480, ZNF483, ZNF484, ZNF485, ZNF486, ZNF490, ZNF491, ZNF492, ZNF493, ZNF496, ZNF497, ZNF500, ZNF501, ZNF502, ZNF503, ZNF506, ZNF507, ZNF510, ZNF512B, ZNF513, ZNF514, ZNF517, ZNF519, ZNF521, ZNF524, ZNF526, ZNF527, ZNF528, ZNF529, ZNF530, ZNF532, ZNF534, ZNF536, ZNF540, ZNF541, ZNF543, ZNF544, ZNF546, ZNF547, ZNF548, ZNF549, ZNF550, ZNF551, ZNF552, ZNF554, ZNF555, ZNF556, ZNF557, ZNF558, ZNF559, ZNF560, ZNF561, ZNF562, ZNF563, ZNF564, ZNF565, ZNF566, ZNF567, ZNF568, ZNF569, ZNF57, ZNF570, ZNF571, ZNF572, ZNF573, ZNF574, ZNF575, ZNF576, ZNF577, ZNF579, ZNF580, ZNF581, ZNF582, ZNF583, ZNF584, ZNF585A, ZNF585B, ZNF586, ZNF587, ZNF589, ZNF592, ZNF593, ZNF594, ZNF596, ZNF597, ZNF599, ZNF600, ZNF605, ZNF606, ZNF607, ZNF610, ZNF611, ZNF613, ZNF614, ZNF615, ZNF616, ZNF619, ZNF620, ZNF621, ZNF623, ZNF624, ZNF625, ZNF626, ZNF627, ZNF628, ZNF629, ZNF639, ZNF641, ZNF646, ZNF648, ZNF649, ZNF652, ZNF653, ZNF655, ZNF658, ZNF660, ZNF662, ZNF664, ZNF665, ZNF667, ZNF668, ZNF669, ZNF670, ZNF671, ZNF672, ZNF675, ZNF676, ZNF677, ZNF679, ZNF680, ZNF681, ZNF682, ZNF683, ZNF684, ZNF687, ZNF688, ZNF689, ZNF691, ZNF692, ZNF695, ZNF696, ZNF697, ZNF699, ZNF7, ZNF70, ZNF700, ZNF701, ZNF703, ZNF705A, ZNF705D, ZNF705G, ZNF706, ZNF707, ZNF708, ZNF709, ZNF71, ZNF710, ZNF713, ZNF714, ZNF716, ZNF726, ZNF732, ZNF736, ZNF737, ZNF74, ZNF740, ZNF746, ZNF749, ZNF75A, ZNF76, ZNF763, ZNF764, ZNF765, ZNF766, ZNF768, ZNF77, ZNF770, ZNF771, ZNF772, ZNF773, ZNF774, ZNF775, ZNF776, ZNF777, ZNF778, ZNF780A, ZNF780B, ZNF782, ZNF783, ZNF784, ZNF785, ZNF786, ZNF787, ZNF789, ZNF79, ZNF790, ZNF791, ZNF792, ZNF793, ZNF799, ZNF8, ZNF80, ZNF800, ZNF805, ZNF808, ZNF813, ZNF814, ZNF816, ZNF821, ZNF823, ZNF827, ZNF83, ZNF831, ZNF836, ZNF837, ZNF84, ZNF841, ZNF844, ZNF845, ZNF846, ZNF85, ZNF860, ZNF865, ZNF875, ZNF878, ZNF879, ZNF880, ZNF90, ZNF91, ZNF92, ZNF93, ZNF98, ZNF99, ZNHIT6, ZPR1, ZRANB2, ZSCAN1, ZSCAN10, ZSCAN16, ZSCAN2, ZSCAN20, ZSCAN21, ZSCAN22, ZSCAN23, ZSCAN25, ZSCAN29, ZSCAN30, ZSCAN31, ZSCAN32, ZSCAN4, ZSCAN5A, ZSCAN5B, ZSCAN9, ZW10, ZWILCH, ZXDC, ZZZ3

Column: NIHMS1541485-supplement-5.xlsx-genesets-RH4_coltron_orig
Caption: lines with a median CRISPR depletion score of less than −0.4, is available in **Supplemental Table 4**
Genes (40): ATF4, CDC5L, CREB3, DMRT2, E2F1, E2F4, ETS1, FOXF1, FOXM1, FOXO1, HSF1, JUN, MYCN, MYOD1, MYOG, NFE2L2, NFIB, NFYB, NR3C1, PAX3, PITX3, PKNOX1, PKNOX2, POU4F1, RARA, RELA, RORA, SNAI1, SNAI2, SOX8, SP3, TBX15, TCF12, TFAP4, TGIF1, YBX1, YY1, ZNF143, ZNF217, ZNF410

Column: NIHMS1541485-supplement-5.xlsx-genesets-RH4_coltron_new; NIHMS1541485-supplement-5.xlsx-genesets-GRYDER_RH4_CRC_TFs_TOP50prct
Caption: lines with a median CRISPR depletion score of less than −0.4, is available in **Supplemental Table 4**
Genes (54): ATF3, ATF4, CDC5L, CREB3, DMRT2, E2F1, ETS1, FOSL2, FOXF1, FOXM1, FOXO1, GLI3, HINFP, HSF1, JDP2, JUN, LHX2, MAF, MSX2, MYCN, MYOD1, MYOG, NFE2L2, NFIB, NFYB, NR2F2, NR3C1, PAX3, PITX2, PITX3, PKNOX1, PKNOX2, POU4F1, PPARA, RARA, RELA, RORA, SNAI1, SOX8, SOX9, SP3, SREBF1, TBX15, TCF12, TCF7L1, TCF7L2, TFAP4, TGIF1, YBX1, YY1, ZBTB3, ZEB1, ZNF143, ZNF384

Column: NIHMS1541485-supplement-5.xlsx-genesets-RH4_coltron_1500kb
Caption: lines with a median CRISPR depletion score of less than −0.4, is available in **Supplemental Table 4**
Genes (47): ATF4, CDC5L, CREB3, DMRT2, E2F1, E2F4, ETS1, ETV5, FOXM1, FOXO1, GABPA, GZF1, HIF1A, HSF1, JUN, MEOX1, MSC, MYC, MYOD1, MYOG, NFE2L2, NFIB, NFYB, PAX3, PITX3, PKNOX2, POU4F1, PRDM4, RXRA, SIX2, SNAI2, SOX8, SP1, SP3, SREBF2, STAT2, TBX15, TCF12, TEAD2, TGIF1, XBP1, YBX1, YY1, ZBTB6, ZNF217, ZNF263, ZNF410

Column: NIHMS1541485-supplement-5.xlsx-genesets-HousekeeperTFs
Caption: lines with a median CRISPR depletion score of less than −0.4, is available in **Supplemental Table 4**
Genes (56): ADNP, ARNT, ATF4, CTCF, DDIT3, DMTF1, E2F4, ELF2, FOXJ3, FOXN3, GTF3A, HBP1, HSF1, JUND, MAX, MAZ, MLX, MXI1, NFATC3, NFE2L2, NFKBIA, NFX1, NONO, NR1H2, PSPC1, RBPJ, SMAD4, SMAD5, SP3, SREBF2, STAT1, STAT2, STAT3, STAT5B, TCF12, TCF25, THAP4, THAP5, TOX4, TSC22D1, TSC22D3, UBTF, USF1, USF2, XBP1, YBX1, ZBED5, ZNF146, ZNF24, ZNF302, ZNF32, ZNF451, ZNF644, ZNF664, ZNF770, ZXDC
